Gene lists read by software from the paper's tables and supplementary files (Rummagene). Names were converted to human gene symbols, whatever the organism studied; row order is not kept.

Genes (5): FAT1 ME1 ME2 ME3 PCDHGB7
Column: ismej2015221x3.xlsx-Table_S12-Module
Caption: Click here for additional data file

Paper: PMC5029195
